Source: Rummagene, which extracts columns of genes from supplementary tables. Genes are given as human symbols even where the study used another organism, and not in the table's order.

Genes (36): OPTN, TREM2, TREX1, CSF1R, TARDBP, VCP, PSEN1, LRRK2, COL4A1, HNRNPA1, SIGMAR1, NOTCH3, SNCB, HNRNPA2B1, GLA, ABCA7, GBA1, UBQLN1, SORL1, MAPT, APP, PRNP, SQSTM1, GRN, APOE, CHCHD10, ADAM10, CHMP2B, SNCA, UBQLN2, TMEM106B, TBK1, PSEN2, HTRA1, PRKAR1B, FUS
Column: 41525_2021_235_MOESM1_ESM.docx-0-Supplementary_Table_1_36_genes_associated_with_cognitive_impairment_phenotypes_in_the_gene_panel
Caption: In this study, **1**  Supplementary Information

Genes (14): TBK1, SQSTM1, PSEN2, OPTN, VCP, PSEN1, SIGMAR1, HTT, C9orf72, GRN, HTRA1, APP, MAPT, CHCHD10
Column: 41525_2021_235_MOESM1_ESM.docx-1-Supplementary_Table_2_Pathogenic_or_likely_pathogenic_variants_identified_in_this_study_1
Caption: In this study, **1**  Supplementary Information

Genes (17): OPTN, CHCHD10, MAPT, ABCA7, APP, VCP, PRKAR1B, PSEN1, UBQLN1, GRN, GBA1, SORL1, SIGMAR1, TMEM106B, TBK1, PSEN2, FUS
Column: 41525_2021_235_MOESM1_ESM.docx-3-Supplementary_Table_4_Variants_of_unknown_significance_identified_in_this_study
Caption: In this study, **1**  Supplementary Information

Paper: PMC8363644
